Paper: PMC5915189
Gene lists read by software from the paper's tables and supplementary files (Rummagene). Names were converted to human gene symbols, whatever the organism studied; row order is not kept.

Column: EHP1674.nxml--Cytokine_Chemokine
Caption: respond to different cytokines/chemokines, we have provided a list of these cell types in **Table 2**  Cytokine/chemokine levels on a LUMINEX assay in pancreatic lysates of F1 and F2 adult male offspringControl (pg/μg)IL4IL5IL6IL17MCP1TNFαIFNγ
Genes (5): IL6 CCL2 IL4 IL5 IL17A
